Paper: PMC5856775
Source: Rummagene, which extracts columns of genes from supplementary tables. Genes are given as human symbols even where the study used another organism, and not in the table's order.

Column: 41467_2018_3486_MOESM4_ESM.xlsx-Eifler_TableS1-Unnamed_1
Caption: silverstain, immunoblot analysis, and mass spectrometry (Supplementary Fig. 3B and C and Supplementary Data **1**)  Supplementary Data 1(XLSX 215 kb)
Genes (795): AATF, ABCE1, ABCF1, ABCF2, ACADVL, ACTL8, ACTN1, ACTN4, ADAR, ADD1, AFDN, AFG2A, AHNAK, AIMP1, AKAP13, AKAP8, ALYREF, AMOTL1, ANAPC1, ANAPC10, ANAPC13, ANAPC15, ANAPC16, ANAPC2, ANAPC4, ANAPC5, ANAPC7, ANXA1, AP2A1, AP2A2, AP2B1, AP2M1, ARHGEF2, ASCC3, ASPH, ATAD3A, ATP1A1, ATP5F1A, ATP5F1B, ATXN2, ATXN2L, BAG2, BAG5, BANF1, BASP1, BAZ1A, BCLAF1, BID, BMS1, BRD7, BRIX1, BSG, BTF3, BUB1B, BUB3, BYSL, C1QBP, C1orf35, CAPRIN1, CAPZA1, CAPZB, CAVIN1, CBX3, CCDC124, CCDC137, CCDC86, CCNK, CCNT1, CCT4, CD2BP2, CD44, CDC16, CDC20, CDC23, CDC26, CDC27, CDC5L, CDH13, CDK1, CDK9, CEBPZ, CENPH, CENPQ, CEP170, CFL1, CFL2, CHD3, CHLSN, CIRBP, CKAP2, CKAP4, CKAP5, CLTA, CLTC, CMAS, CNOT12, CNOT3, CNOT7, CNOT9, COPA, COPB2, CORO1B, CORO1C, CPSF6, CRKL, CRNKL1, CSNK1A1, CTAG1A, CTPS1, DAD1, DAPK3, DBN1, DDX1, DDX10, DDX17, DDX18, DDX21, DDX23, DDX24, DDX27, DDX28, DDX3X, DDX3Y, DDX47, DDX49, DDX5, DDX50, DDX51, DDX52, DDX54, DDX55, DDX56, DDX6, DECR1, DEK, DHRS2, DHX15, DHX16, DHX29, DHX30, DHX33, DHX36, DHX37, DHX57, DHX9, DIDO1, DIMT1, DIS3, DKC1, DLG5, DNAJA2, DNAJA3, DNAJB11, DNAJB6, DNAJC10, DNAJC13, DNAJC21, DNAJC9, DOCK7, DRG1, DSG2, DYNC1H1, EBNA1BP2, EEF1B2, EEF2, EFTUD2, EIF2A, EIF2B4, EIF2D, EIF2S1, EIF2S2, EIF3A, EIF3B, EIF3D, EIF3G, EIF3H, EIF3I, EIF3J, EIF3K, EIF3L, EIF4A3, EIF4G1, EIF4G2, EIF5B, EIF6, ELOA, ELOC, EMG1, ENO1, EPHA2, EPRS1, ERCC3, ERLIN1, ERLIN2, ERP44, ESF1, EWSR1, EXOSC10, EXOSC2, EXOSC6, EXOSC8, EXOSC9, FAM107B, FAM111A, FAM120A, FARSA, FARSB, FASN, FASTKD2, FAU, FBL, FBLL1, FBXO3, FDFT1, FIP1L1, FKBP3, FLII, FLNA, FLNB, FMR1, FRMD5, FTSJ3, FXR1, FXR2, FZR1, G3BP1, G3BP2, GAPDH, GDF15, GFPT2, GIGYF2, GIPC1, GLYR1, GNAS, GNG12, GNL2, GNL3, GNL3L, GOLGA4, GPATCH4, GPKOW, GRWD1, GTF2F1, GTF2H3, GTF3C1, GTPBP4, H1-10, H1-2, H3-7, H4C1, HADHA, HADHB, HDAC10, HDAC6, HDLBP, HEXIM1, HMGA1, HMGA2, HNRNPA0, HNRNPA2B1, HNRNPA3, HNRNPAB, HNRNPD, HNRNPDL, HNRNPF, HNRNPK, HNRNPL, HNRNPM, HNRNPU, HP1BP3, HSD17B10, HSD17B4, HSP90AA1, HSP90AB1, HSPA1A, HSPA4, HSPA5, HSPA6, HSPA8, HSPA9, HSPD1, HSPH1, IARS1, IFI16, IGF2BP1, IGF2BP2, IGF2BP3, IK, ILF2, ILF3, IMP3, IPO5, IPO7, IQGAP1, ITPR3, ITPRID2, JPH1, KARS1, KHDRBS1, KIAA1671, KIF23, KIF2C, KIFC1, KIN, KNOP1, KPNA2, KRI1, KRR1, KRT18, KTN1, LAMB3, LAMTOR1, LANCL1, LARP1, LARP4, LARP4B, LARP7, LARS1, LAS1L, LGALS1, LIG3, LLPH, LMNA, LMO7, LRCH3, LRPPRC, LRRC47, LRRC59, LRRFIP2, LSM12, LTV1, LUC7L, LUC7L2, LUZP1, LYAR, MACF1, MACROH2A1, MAGEB2, MAK16, MAP4, MAP4K4, MAP7D1, MARK3, MATR3, MCAT, MCM3, MCM6, MDC1, MEN1, METAP1, METTL21A, MICAL2, MKI67, MMADHC, MOGS, MORF4L1, MOV10, MPG, MPHOSPH10, MPHOSPH6, MPRIP, MRM1, MRM3, MRPL22, MRPL24, MRPS14, MRPS15, MRPS16, MRPS18B, MRPS2, MRPS25, MRPS26, MRPS27, MRPS31, MRPS34, MRPS7, MRTO4, MTDH, MTHFD1, MTHFD1L, MTPAP, MTREX, MUS81, MYADM, MYBBP1A, MYEF2, MYH10, MYH14, MYH9, MYL6, MYLK, MYO18A, MYO1B, MYO1C, MYO1E, MYO5A, MYO5B, MYO6, NAA15, NACA, NAP1L1, NAT10, NCKAP1, NEMF, NEXN, NGDN, NHP2, NIFK, NKRF, NMD3, NMNAT1, NOB1, NOC2L, NOC3L, NOC4L, NOL10, NOL6, NOL7, NOL8, NOL9, NOLC1, NOM1, NONO, NOP14, NOP2, NOP53, NOP56, NOP58, NPLOC4, NPM1, NSA2, NSD2, NSUN2, NSUN5, NUCLEOLIN, NUDC, NUDT21, NUFIP2, NUMA1, NUMB, NUMBL, NVL, NXF1, OGDHL, OTUD4, P4HB, PA2G4, PABPC1, PABPC4, PAK1IP1, PALM2AKAP2, PARK7, PARP1, PAWR, PDAP1, PDCD11, PDIA6, PELP1, PES1, PFKP, PFN2, PGAM5, PHB1, PHB2, PHF10, PHF6, PKM, PLEC, PLOD2, PLOD3, PLRG1, PNN, PNO1, POLDIP3, POLR1A, POLR1B, POLR1C, POLR1E, POLR1G, POLR2A, POLR2E, POLR2H, POP1, POP4, PPAN, PPIB, PPIH, PPP1CC, PPP1R10, PPP1R12A, PPP1R18, PPP1R9B, PRC1, PRDX1, PRKCI, PRKRA, PRP4K, PRPF19, PRPF3, PRPF4, PRPF6, PRPF8, PRRC2A, PRRC2C, PRSS23, PSIP1, PSMC2, PSMD2, PSPC1, PTBP1, PTMA, PUM3, PWP1, PWP2, RACK1, RAI14, RANBP2, RARS1, RBM10, RBM14, RBM15, RBM19, RBM27, RBM28, RBM34, RBM39, RCL1, RCN2, REXO4, RFC1, RFC2, RFC3, RFC4, RFC5, RIF1, RIOK1, RIOX2, RNH1, RNPS1, RPF2, RPL10, RPL10A, RPL11, RPL12, RPL13, RPL13A, RPL14, RPL15, RPL17, RPL18, RPL18A, RPL19, RPL21, RPL22, RPL23, RPL23A, RPL24, RPL27, RPL27A, RPL28, RPL29, RPL3, RPL30, RPL31, RPL32, RPL34, RPL35, RPL35A, RPL36, RPL36A, RPL37A, RPL38, RPL4, RPL5, RPL6, RPL7, RPL7A, RPL7L1, RPL8, RPL9, RPLP1, RPLP2, RPN1, RPN2, RPP38, RPS11, RPS13, RPS14, RPS15, RPS15A, RPS16, RPS18, RPS19, RPS19BP1, RPS2, RPS20, RPS21, RPS23, RPS24, RPS25, RPS27, RPS27L, RPS28, RPS3, RPS3A, RPS5, RPS6, RPS7, RPS8, RPS9, RRBP1, RRM2, RRP1, RRP12, RRP15, RRP1B, RRP7A, RRP8, RRP9, RRS1, RSL1D1, RSL24D1, RTCB, RTRAF, RUVBL1, RUVBL2, SART1, SCAF4, SCARA5, SDAD1, SDC1, SEC61B, SENP3, SERBP1, SERPINH1, SF1, SF3B1, SF3B2, SF3B3, SF3B4, SFPQ, SKIC3, SKIC8, SKP1, SLC16A3, SLTM, SMARCA1, SMARCA4, SMARCA5, SMARCE1, SMC2, SMC3, SMC4, SMNDC1, SMU1, SNAP23, SND1, SNRNP200, SNRPA1, SNRPB2, SNRPD1, SNRPD2, SNRPE, SP110, SPATS2, SPATS2L, SPECC1, SPECC1L, SPOUT1, SPTAN1, SPTBN1, SPTBN2, SPTY2D1, SQSTM1, SRBD1, SRFBP1, SRP14, SRP19, SRP54, SRP68, SRP72, SRP9, SRPK1, SRPK2, SRPRA, SRRM1, SRRM2, SRSF3, SRSF5, SRSF7, SSR3, SSR4, SSRP1, STAU1, STAU2, STIP1, STOML2, STRAP, STUB1, SUPT16H, SURF6, SVIL, SYNCRIP, TAF15, TBL1XR1, TBL2, TBL3, TCOF1, TCP1, TDRD3, TEX10, TFAM, TFRC, THOC6, THRAP3, TJP1, TJP2, TMOD3, TMPO, TOE1, TOP1, TOP2A, TPM1, TPM3, TPM4, TRIM28, TRIM32, TRIP12, TRMT10C, TRMT112, TRMT1L, TRMT2A, TRPV2, TRRAP, TSLIG3A, TSLIG3B, TSR1, TSR3, TTF1, TUBA1C, TUFM, TWF1, TWNK, TXN, TXNDC5, U2AF1, U2AF2, U2SURP, UACA, UBAP2L, UBE2M, UBTF, UHRF1, URB1, URB2, USP10, USP36, USP39, UTP14A, UTP18, UTP20, UTP3, UTP4, VAPA, VCP, VIM, WDR12, WDR18, WDR3, WDR36, WDR6, XRCC5, XRCC6, XRN1, XRN2, YBX1, YLPM1, YTHDF2, YWHAB, YWHAE, YWHAG, YWHAH, YWHAQ, YWHAZ, ZC3H15, ZC3H7A, ZC3HAV1, ZCCHC17, ZNF207, ZNF326, ZNF512, ZNF593, ZNF598, ZNF622, ZNHIT6

Column: 41467_2018_3486_MOESM5_ESM.xlsx-Eifler_TableS2-Unnamed_1
Caption: the purified APC/C confirmed the presence of the core subunits (Fig. 5b, Supplementary Data **2**)  Supplementary Data 2(XLSX 101 kb)
Genes (242): ACTB, ACTG1, ACTN1, ACTN4, AFAP1, AHNAK, ANAPC1, ANAPC10, ANAPC11, ANAPC16, ANAPC2, ANAPC4, ANAPC5, ANAPC7, ANXA1, AP2A1, AP2M1, ARG1, ATP5F1A, ATP5F1B, ATP5F1D, AZGP1, BASP1, BCAP31, BST2, BUB1B, BUB3, CALR, CAPRIN1, CAPZB, CCT2, CCT6A, CDC16, CDC20, CDC23, CDC26, CDC27, CDC42, CFL1, CIAPIN1, CKM, CLTC, CORO1C, CORO2A, CSRP2, DBN1, DCD, DDB1, DDX21, DHX15, DHX9, DNAJA1, DNAJC19, DSC1, DSG1, DSP, EEF1B2, EEF1D, EEF1G, EEF2, ELOC, ESYT1, FABP5, FBXO5, FLNA, FLNB, FZR1, GANAB, GAPDH, GLRX3, GOLGA6L2, H1-5, H4C1, HBD, HLA-A, HNRNPA1, HNRNPAB, HNRNPC, HNRNPD, HNRNPF, HNRNPK, HNRNPU, HSCB, HSD3B2, HSP90AA1, HSP90AB1, HSP90B1, HSPA5, HSPD1, IFI35, IGF2BP3, ILF2, IMPDH2, IQGAP1, ITGAV, ITGB1, JUP, KLHL22, KPLCE, KPNB1, KPRP, KRT18, LAMP1, LDHA, LDHB, LGALS1, LIMA1, LMO7, LYZ, MAD2L1, MCM7, MISP, MRC2, MYOF, NEK2, NEXN, NHERF2, NMI, NOL8, NPM1, NUCLEOLIN, NUMA1, P4HB, PA2G4, PABPC1, PABPC4, PACSIN3, PALM2AKAP2, PCMT1, PCMTD2, PDLIM7, PHB2, PHGDH, PICALM, PKM, PLEC, PLP2, PODXL, PPIA, PPP1CA, PPP1CB, PPP1R12A, PPP1R18, PPP1R9B, PRDX1, PRDX2, PRSS3, PSMB6, RAB10, RAB14, RAB7A, RAB8A, RACK1, RPL10A, RPL11, RPL12, RPL13, RPL14, RPL17, RPL18, RPL18A, RPL19, RPL21, RPL22, RPL23, RPL23A, RPL24, RPL27, RPL27A, RPL28, RPL3, RPL30, RPL31, RPL34, RPL35A, RPL4, RPL5, RPL7, RPL7A, RPL8, RPL9, RPLP1, RPLP2, RPN1, RPS11, RPS12, RPS13, RPS14, RPS15A, RPS16, RPS18, RPS19, RPS20, RPS21, RPS23, RPS25, RPS28, RPS3, RPS3A, RPS5, RPS6, RPS7, RPS8, RPS9, RTCB, RTN4, S100A10, S100A9, SBSN, SCAMP2, SCAMP3, SEC22B, SERBP1, SIPA1, SKP1, SLC3A2, SLC7A5, SLMAP, SND1, SORBS2, SPTAN1, SPTBN1, SPTBN2, SQSTM1, SRP54, SUMO3, SYNPO, TFRC, TGM3, TKT, TMEM200C, TPI1, TPM4, TRIM21, TUBA4A, UBE2C, VCP, VIM, YWHAB, YWHAE, YWHAQ, YWHAZ

Column: 41467_2018_3486_MOESM6_ESM.xlsx-Eifler_TableS3-Unnamed_1
Caption: of the complex containing WT APC4 versus the mutant form (Fig. 6c, Supplementary Data **3**)  Supplementary Data 3(XLSX 1001 kb)
Genes (1885): AAAS, AACS, AAMP, AARS1, AARS2, AATF, ABCD1, ABCD3, ABCE1, ABCF1, ABCF2, ABCF3, ABHD14B, ACAA1, ACAA2, ACACA, ACACB, ACAD9, ACADM, ACADSB, ACAT1, ACAT2, ACBD3, ACBD6, ACIN1, ACLY, ACOT7, ACP1, ACSL3, ACSL4, ACTG1, ACTN1, ACTN4, ACTR10, ACTR1A, ACTR2, ACTR3, ADAR, ADH5, ADNP, ADRM1, ADSL, ADSS1, ADSS2, AFG3L2, AGL, AGPS, AHCY, AHNAK, AHNAK2, AHSA1, AIMP1, AIMP2, AIP, AK1, AK4, AKAP1, AKAP17A, AKAP8, AKAP8L, AKR1A1, AKR1B1, AKT1, ALDH16A1, ALDH18A1, ALDH3A2, ALDH6A1, ALDH9A1, ALDOA, ALG1, ALPI, ALPL, ALYREF, ANAPC1, ANAPC10, ANAPC11, ANAPC13, ANAPC15, ANAPC16, ANAPC2, ANAPC4, ANAPC5, ANAPC7, ANKFY1, ANKHD1, ANKLE2, ANKZF1, ANP32A, ANP32E, ANXA1, AP1B1, AP1G1, AP1M1, AP2A1, AP2A2, AP2B1, AP2M1, AP3B1, AP3D1, AP3M1, AP3S1, APAF1, API5, APRT, AQR, ARAP1, ARCN1, ARF4, ARFGAP2, ARFGEF2, ARHGAP17, ARHGEF1, ARHGEF16, ARHGEF2, ARID1A, ARIH1, ARIH2, ARL2, ARL6IP5, ARMC6, ARPC1B, ARPC3, ASB6, ASH2L, ASNS, ASPH, ASS1, ATG16L1, ATG7, ATL3, ATP1A1, ATP1B3, ATP2A2, ATP5F1A, ATP5F1B, ATP5F1C, ATP5F1D, ATP5MG, ATP5MK, ATP5PB, ATP5PD, ATP5PO, ATP6V1A, ATP6V1H, ATR, ATRX, ATXN10, ATXN2, ATXN2L, AUP1, AURKA, AURKB, BABAM1, BAG2, BAG3, BAG5, BAG6, BAIAP2L1, BANF1, BASP1, BAX, BAZ1B, BCAP31, BCAS2, BCCIP, BCKDHA, BCKDHB, BCKDK, BCL2L12, BIRC6, BLVRA, BMS1, BOP1, BPTF, BRAT1, BRIX1, BSG, BST2, BUB1B, BUB3, BUD23, BUD31, BYSL, BZW1, BZW2, C11orf98, C17orf75, C1QBP, C8orf33, CACYBP, CAD, CALU, CAND1, CANX, CAP1, CAPG, CAPN1, CAPN2, CAPN7, CAPNS1, CAPRIN1, CAPZA1, CAPZB, CARM1, CARS2, CASP7, CASP8, CBFB, CBR1, CBX3, CBX5, CC2D1A, CC2D1B, CCAR1, CCAR2, CCDC124, CCDC22, CCDC86, CCNT1, CCT2, CCT3, CCT4, CCT5, CCT6A, CCT7, CCT8, CD2BP2, CD44, CDC123, CDC16, CDC20, CDC23, CDC26, CDC27, CDC37, CDC42, CDC42BPB, CDC45, CDC5L, CDC73, CDK2, CDK5, CDK5RAP1, CDK5RAP3, CDK7, CDK9, CDKN2A, CELF1, CEP170, CFAP97, CFL1, CHAF1B, CHAMP1, CHD4, CHERP, CHLSN, CHTF18, CHTOP, CIAO1, CIAO2A, CIRBP, CIZ1, CKAP4, CKAP5, CKB, CKM, CLASP1, CLASP2, CLIC1, CLIC4, CLINT1, CLPP, CLPTM1L, CLPX, CLTA, CLTC, CLU, CLUH, CMAS, CMBL, CMPK1, CNBP, CNN2, CNN3, CNOT1, CNOT10, CNOT11, CNOT2, CNOT3, CNOT4, CNOT9, CNP, COMMD2, COMMD8, COMMD9, COMT, COPA, COPB1, COPB2, COPE, COPG1, COPG2, COPS2, COPS3, COPS4, COPS5, COPS6, COPS7A, COPS7B, COPZ1, CORO1B, CORO1C, COTL1, COX4I1, COX5A, COX5B, CPNE1, CPNE3, CPS1, CPSF1, CPSF2, CPSF3, CPSF6, CPSF7, CPT1A, CRABP2, CRLF3, CRTC3, CRYZ, CSDE1, CSE1L, CSK, CSNK1A1, CSNK2A2, CSRP1, CSRP2, CSTF1, CSTF3, CTBP1, CTBP2, CTNNA1, CTNNA2, CTNNBL1, CTNND1, CTPS1, CTPS2, CTR9, CTTN, CUL1, CUL2, CUL3, CUL4A, CUL4B, CUL5, CYB5B, CYB5R3, CYFIP1, CYFIP2, CYP51A1, DAD1, DAP3, DARS1, DARS2, DAZAP1, DBN1, DBNL, DBT, DCAF7, DCK, DCP1A, DCTN2, DCTN3, DCTN4, DCTN5, DDB1, DDI2, DDOST, DDRGK1, DDX1, DDX17, DDX18, DDX20, DDX21, DDX23, DDX24, DDX27, DDX39A, DDX39B, DDX46, DDX47, DDX49, DDX5, DDX52, DDX54, DDX56, DDX6, DDX60L, DECR1, DEK, DERA, DHCR7, DHPS, DHX15, DHX16, DHX29, DHX30, DHX36, DHX38, DHX40, DHX9, DIAPH1, DIDO1, DIMT1, DIP2B, DIS3, DKC1, DLAT, DLD, DLST, DMAP1, DNAAF5, DNAJA1, DNAJA2, DNAJA3, DNAJB1, DNAJB11, DNAJC13, DNAJC2, DNAJC21, DNAJC7, DNM1L, DNM2, DNMT1, DNTTIP2, DPF2, DPM1, DPYSL2, DRAP1, DRG1, DRG2, DSP, DSTN, DUS3L, DYNC1H1, DYNC1I2, DYNC1LI1, DYNC1LI2, DYNLT1, EBNA1BP2, EBP, ECHDC1, ECHS1, ECT2, EDC4, EDF1, EEA1, EED, EEF1A2, EEF1B2, EEF1D, EEF1G, EEF2, EEFSEC, EFTUD2, EHBP1L1, EHD1, EIF1, EIF2A, EIF2AK2, EIF2B3, EIF2B4, EIF2B5, EIF2D, EIF2S1, EIF2S2, EIF3A, EIF3B, EIF3D, EIF3E, EIF3F, EIF3G, EIF3H, EIF3I, EIF3K, EIF3L, EIF3M, EIF4A1, EIF4A3, EIF4B, EIF4E, EIF4E2, EIF4G1, EIF4G2, EIF4G3, EIF4H, EIF5, EIF5B, EIF6, ELAC2, ELAVL1, ELOB, ELOC, ELP1, ELP2, ELP3, EMC1, EMD, EML3, EML4, ENO1, EPB41L2, EPPK1, EPRS1, ERAL1, ERC1, ERGIC1, ERH, ERP44, ESD, ESYT1, ETF1, ETFA, ETFB, EWSR1, EXOC2, EXOC3, EXOC4, EXOSC1, EXOSC10, EXOSC3, EZR, FABP5, FADD, FADS1, FAF2, FAM120A, FAM91A1, FANCD2, FANCI, FARSA, FARSB, FASN, FASTKD2, FASTKD4, FBL, FBXO21, FBXO22, FBXO4, FDPS, FEN1, FERMT1, FERMT2, FHL3, FHOD1, FIP1L1, FKBP15, FKBP3, FKBP4, FKBP5, FKBP8, FLAD1, FLII, FLNA, FLNB, FLYWCH2, FMR1, FOCAD, FOXRED1, FPGS, FRYL, FSCN1, FTSJ1, FTSJ3, FUBP1, FUBP3, FUS, FXR1, FXR2, G3BP1, G3BP2, G6PD, GALE, GALK1, GALNT2, GANAB, GAPDH, GAPVD1, GART, GATAD2A, GATAD2B, GBF1, GCLM, GCN1, GEMIN4, GEMIN5, GFM1, GFM2, GFPT1, GID8, GIGYF2, GLMN, GLRX3, GLS, GMFB, GMPPA, GMPPB, GMPS, GNAI3, GNE, GNL3, GNL3L, GNPNAT1, GOLGA2, GOPC, GPATCH4, GPD1L, GPHN, GPI, GPKOW, GPS1, GRHPR, GRPEL1, GRSF1, GRWD1, GSK3B, GSTK1, GSTM3, GSTO1, GSTP1, GTF2B, GTF2H4, GTF2I, GTF3C1, GTF3C3, GTF3C4, GTF3C5, GTPBP10, GTPBP3, GTPBP4, GTPBP6, GTPBP8, GYS1, H1-10, H4C1, HACD3, HADHA, HADHB, HAGH, HAT1, HBS1L, HCFC1, HDAC2, HDAC3, HDAC7, HDLBP, HEATR1, HEATR3, HECTD1, HECTD3, HELLS, HGH1, HGS, HIBADH, HIBCH, HK1, HK2, HLA-A, HMGB1, HMOX2, HNRNPA0, HNRNPA2B1, HNRNPA3, HNRNPAB, HNRNPC, HNRNPD, HNRNPDL, HNRNPF, HNRNPH1, HNRNPH2, HNRNPH3, HNRNPK, HNRNPL, HNRNPM, HNRNPR, HNRNPU, HNRNPUL1, HOOK3, HP1BP3, HSD17B10, HSD17B12, HSD17B4, HSDL2, HSP90AA1, HSP90AB1, HSP90B1, HSPA14, HSPA4, HSPA5, HSPA8, HSPA9, HSPB1, HSPBP1, HSPD1, HSPE1, HSPH1, HTATIP2, HTATSF1, HTT, HUWE1, IARS1, IARS2, IDE, IDH1, IDH2, IDH3A, IDH3B, IDH3G, IDI1, IFI16, IFT25, IGF2BP1, IGF2BP3, IGHMBP2, IK, IKBIP, IKBKB, IL18, ILF2, ILF3, ILK, IMMT, IMPA2, INF2, INPP1, INPPL1, INTS3, INTS7, IPO11, IPO4, IPO5, IPO7, IPO8, IPO9, IQGAP1, IRAK1, IRF2BP1, ITGB1, ITPA, IVNS1ABP, JUP, KANK4, KARS1, KAT7, KBTBD7, KCMF1, KCTD9, KDM1A, KDM3B, KGD4, KHDRBS1, KHSRP, KIF11, KIF18B, KIF1C, KIF21A, KIF23, KIF2A, KIF2C, KIF5B, KLC1, KLC2, KLC4, KNTC1, KPNA1, KPNA2, KPNA3, KPNA4, KPNB1, KRI1, KRR1, KRT18, KTI12, KTN1, LAGE3, LANCL1, LANCL2, LAP3, LARP1, LARP4, LARP4B, LARS1, LARS2, LAS1L, LASP1, LDHA, LDHB, LEO1, LETM1, LGALS1, LGALS3BP, LIG1, LIG3, LIMA1, LIMS1, LLGL1, LMAN1, LMAN2, LMNA, LMNB1, LMNB2, LMO7, LONP1, LPP, LRBA, LRPPRC, LRRC40, LRRC47, LRRC59, LRRFIP1, LRWD1, LSM12, LSM14A, LTA4H, LUC7L3, LYAR, LYPLA1, LYST, MACF1, MACROD1, MACROH2A1, MAD2L1, MAGED2, MAP1S, MAP2K1, MAP2K2, MAP2K3, MAP4, MAP7, MAPRE1, MAPRE2, MARK2, MARS2, MASTL, MAT2A, MATR3, MBD3, MBNL1, MCAT, MCCC1, MCCC2, MCM2, MCM3, MCM4, MCM5, MCM6, MCM7, MCMBP, MCRIP1, MCRIP2, MCTS1, MDH2, MDN1, MED15, MEMO1, METAP2, METTL2B, MIA3, MID1IP1, MISP, MLH1, MLKL, MLLT11, MMS19, MOGS, MON2, MORF4L1, MOV10, MPG, MPHOSPH10, MRE11, MRI1, MRPL11, MRPL14, MRPL21, MRPL37, MRPL39, MRPL50, MRPS16, MRPS18B, MRPS2, MRPS22, MRPS23, MRPS25, MRPS27, MRPS30, MRPS34, MRTO4, MSH2, MSH3, MSH6, MSI2, MSTO1, MTA1, MTA2, MTCH2, MTDH, MTHFD1, MTHFD1L, MTOR, MTPAP, MTR, MTREX, MTRR, MYBBP1A, MYCBP, MYCBP2, MYH9, MYL6, MYO1B, MYO1C, MYO1E, MYO6, MYOF, MYPN, NAA10, NAA15, NAA50, NACA, NACC1, NAMPT, NANS, NAP1L1, NAP1L4, NAPA, NAPG, NAPRT, NARS1, NARS2, NASP, NAT10, NAXD, NCAPD2, NCAPD3, NCAPG, NCAPG2, NCAPH, NCBP1, NCBP2, NCDN, NCKAP1, NCLN, NCOR1, NDRG3, NDUFA5, NDUFA6, NDUFA9, NDUFAF2, NDUFAF4, NDUFS1, NDUFS2, NDUFS3, NDUFS8, NDUFV1, NEDD1, NEK9, NELFB, NELFE, NFIC, NFKB2, NFS1, NIBAN1, NIBAN2, NIFK, NIPBL, NIPSNAP1, NKRF, NLE1, NMD3, NMT1, NNMT, NNT, NOA1, NOB1, NOC2L, NOC3L, NOC4L, NOL11, NOL6, NOL9, NOLC1, NONO, NOP14, NOP16, NOP2, NOP58, NOP9, NOSIP, NPLOC4, NPM1, NPM3, NR3C1, NRBP1, NSDHL, NSF, NSUN2, NSUN4, NSUN5, NT5C, NT5DC2, NTPCR, NUB1, NUBP2, NUCLEOLIN, NUDC, NUDT2, NUDT21, NUFIP2, NUMA1, NUMB, NUP107, NUP133, NUP153, NUP155, NUP160, NUP188, NUP205, NUP214, NUP35, NUP37, NUP43, NUP50, NUP54, NUP62, NUP85, NUP88, NUP93, NUP98, NVL, NXF1, OGA, OGDH, OGFR, OGT, ORC2, ORC3, ORC4, ORC5, OSBP, OSBPL10, OSGEP, OSTF1, OTUB1, OTUD4, OTULIN, OXCT1, OXSR1, P4HA1, P4HB, PA2G4, PAAF1, PABPC1, PABPC4, PACSIN2, PACSIN3, PAF1, PAFAH1B1, PAFAH1B2, PAICS, PALLD, PANK4, PAPOLA, PAPSS2, PARP1, PARVA, PARVB, PC, PCBP1, PCBP2, PCCA, PCCB, PCID2, PCK2, PCMT1, PCNA, PCYOX1, PDCD11, PDCD4, PDCD6, PDCD6IP, PDE12, PDE3A, PDE4D, PDHA1, PDHB, PDHX, PDIA3, PDIA6, PDLIM7, PDS5A, PDS5B, PDXDC1, PDXP, PEG10, PELO, PELP1, PES1, PFAS, PFDN2, PFDN5, PFKL, PFKM, PFKP, PFN1, PGAM1, PGAM2, PGD, PGK1, PGLS, PGM1, PGM3, PGP, PGRMC1, PGRMC2, PHB1, PHB2, PHC2, PHF5A, PHGDH, PICALM, PIH1D1, PIK3C2A, PIK3R4, PIN1, PJA2, PKM, PKN1, PKN2, PKP3, PLAA, PLEC, PLEKHA2, PLIN3, PLK1, PLOD1, PLOD3, PLRG1, PMM2, PMPCA, PMPCB, PMVK, PNKP, PNN, PNO1, PNPLA4, POGZ, POLA1, POLA2, POLD1, POLD2, POLD3, POLDIP2, POLR1A, POLR1B, POLR1C, POLR1D, POLR1E, POLR2A, POLR2B, POLR2C, POLR2E, POLR2H, POLR2I, POLR2L, POLR3A, POLR3B, POLRMT, PON2, POP1, POR, PPIA, PPIB, PPID, PPIH, PPIL1, PPIL4, PPOX, PPP1CA, PPP1CB, PPP1CC, PPP1R12A, PPP1R13L, PPP1R8, PPP2R1A, PPP2R1B, PPP4R1, PPP4R3A, PPP6C, PPP6R1, PPP6R3, PRDX1, PRDX2, PRDX5, PRDX6, PREPL, PRIM1, PRIM2, PRKAA1, PRKAG1, PRKAR1A, PRKAR2A, PRKCI, PRKCSH, PRKDC, PRKRA, PRMT1, PRMT3, PROCR, PRORP, PRPF19, PRPF3, PRPF31, PRPF4, PRPF40A, PRPF6, PRPF8, PRPS1, PRPS2, PRPSAP1, PRPSAP2, PRRC2B, PRRC2C, PRUNE1, PSAT1, PSIP1, PSMA1, PSMA4, PSMA5, PSMA7, PSMC1, PSMC2, PSMC3, PSMC4, PSMC5, PSMC6, PSMD1, PSMD10, PSMD11, PSMD12, PSMD13, PSMD14, PSMD2, PSMD3, PSMD4, PSMD5, PSMD6, PSMD7, PSMD8, PSMD9, PSME2, PSMG1, PSMG2, PTBP1, PTCD3, PTGES2, PTGES3, PTGR1, PTGR2, PTPMT1, PTPN1, PTPN12, PTPN23, PUF60, PUM1, PUM3, PUS1, PWP1, PWP2, PYCR1, PYCR2, PYCR3, PYM1, QRICH1, RAB10, RAB14, RAB18, RAB1A, RAB1B, RAB21, RAB31, RAB34, RAB3GAP2, RAB7A, RAB8A, RABEPK, RABGAP1, RACGAP1, RACK1, RAD18, RAD21, RAD50, RAE1, RAI14, RALY, RAN, RANBP1, RANBP2, RANBP3, RANBP6, RANBP9, RANGAP1, RAP1GDS1, RARS1, RAVER1, RBBP4, RBBP5, RBBP7, RBM14, RBM15, RBM17, RBM19, RBM22, RBM25, RBM26, RBM27, RBM28, RBM3, RBM39, RBM42, RBM47, RBM7, RBM8A, RCC1, RCC1L, RCL1, RCN1, RCN2, RECQL, REEP5, REL, RELCH, REPS1, RFC2, RFC3, RFC4, RFC5, RHOG, RIC8A, RICTOR, RIF1, RIMOC1, RIN1, RING1, RNASEH2A, RNASEH2C, RNF113A, RNF14, RNF20, RNF213, RNF214, RNF40, RNH1, RNPEP, RNPS1, RO60, RPA1, RPA2, RPA3, RPAP2, RPAP3, RPF2, RPL10, RPL10A, RPL11, RPL12, RPL13, RPL14, RPL15, RPL18, RPL18A, RPL19, RPL21, RPL22, RPL23, RPL23A, RPL24, RPL27, RPL27A, RPL28, RPL29, RPL3, RPL30, RPL31, RPL32, RPL35, RPL35A, RPL36, RPL37A, RPL38, RPL4, RPL5, RPL6, RPL7, RPL7A, RPL8, RPL9, RPLP1, RPLP2, RPN1, RPN2, RPP30, RPRD1A, RPRD1B, RPRD2, RPS11, RPS12, RPS13, RPS14, RPS15, RPS15A, RPS18, RPS19, RPS2, RPS20, RPS21, RPS23, RPS24, RPS25, RPS27, RPS28, RPS3, RPS3A, RPS5, RPS6, RPS6KA3, RPS7, RPS8, RPS9, RPTOR, RRBP1, RRM1, RRP12, RRP1B, RRP8, RRP9, RRS1, RSL1D1, RSU1, RTCA, RTCB, RTF2, RTN3, RTN4, RTRAF, RUVBL1, RUVBL2, RXRB, RYR2, S100A4, SAAL1, SAE1, SAFB2, SAMHD1, SAP18, SART1, SART3, SBDS, SCAF11, SCAF8, SCAMP3, SCFD1, SCP2, SCRIB, SCYL2, SDF4, SDHA, SEC11A, SEC13, SEC16A, SEC22B, SEC23A, SEC23B, SEC23IP, SEC24C, SEC31A, SEC61A1, SEC61B, SEC63, SEH1L, SELENOO, SEPTIN7, SEPTIN9, SERBP1, SERPINH1, SF1, SF3A1, SF3A2, SF3A3, SF3B1, SF3B2, SF3B3, SF3B5, SF3B6, SFPQ, SFXN1, SH3GL1, SHC1, SHMT2, SIN3A, SIRT1, SKIC2, SKIC3, SKIC8, SKP1, SLC16A1, SLC16A3, SLC1A5, SLC25A11, SLC25A13, SLC25A3, SLC25A5, SLC25A6, SLC30A7, SLC38A1, SLC3A2, SLC7A5, SLIRP, SLK, SLTM, SMARCA4, SMARCA5, SMARCC1, SMARCC2, SMARCD1, SMARCE1, SMC1A, SMC2, SMC3, SMC4, SMCHD1, SMG8, SMS, SMU1, SMYD5, SND1, SNRNP200, SNRNP70, SNRPA1, SNRPB2, SNRPD1, SNRPD2, SNRPD3, SNU13, SNW1, SNX27, SNX3, SNX9, SON, SORD, SOWAHC, SP1, SPAG5, SPART, SPATS2, SPC24, SPCS2, SPIRE2, SPOUT1, SPR, SPTAN1, SPTBN1, SQSTM1, SRI, SRM, SRP14, SRP54, SRP68, SRP72, SRP9, SRPK1, SRPRA, SRPRB, SRRM1, SRRM2, SRRT, SRSF10, SRSF11, SRSF3, SSB, SSR1, SSR4, SSRP1, SSU72, STAG2, STAM, STAT1, STAT3, STIP1, STK4, STOML2, STRAP, STRN4, STT3A, STT3B, STUB1, STXBP1, STXBP2, SUB1, SUCLA2, SUCLG1, SUCLG2, SUGT1, SUMO1, SUMO2, SUPT16H, SUPT5H, SUPV3L1, SURF2, SURF4, SWAP70, SYMPK, SYNCRIP, SYNE1, TAB1, TACO1, TAF6, TAGLN2, TANC2, TARDBP, TARS1, TARS2, TBC1D15, TBC1D4, TBC1D9B, TBCB, TBCD, TBCE, TBK1, TBL1XR1, TBL3, TBPL1, TCAF1, TCEA1, TCERG1, TCF12, TCOF1, TCP1, TECR, TELO2, TES, TFB1M, TFCP2, TFRC, TGM2, THADA, THOC1, THOC2, THOC3, THOC6, THRAP3, THUMPD1, THUMPD3, TIA1, TIAL1, TIGAR, TIMELESS, TIMM13, TIMM44, TIMM50, TJP1, TKT, TLE3, TLN1, TMCO1, TMED10, TMED2, TMEM205, TMEM263, TMEM33, TMEM41B, TMPO, TMX1, TNFAIP2, TNPO1, TNPO2, TNPO3, TNS3, TOE1, TOM1, TOMM22, TOMM34, TOMM40, TOMM70, TOP1, TOP2A, TOR1AIP1, TP53BP1, TP53RK, TPI1, TPP2, TRA2A, TRA2B, TRAF2, TRAFD1, TRAP1, TRAPPC5, TRAPPC8, TRIM24, TRIM25, TRIM28, TRIM33, TRIM47, TRIM56, TRIP12, TRIP13, TRIP6, TRMT1, TRMT112, TRMT1L, TRRAP, TSFM, TSLIG3A, TSLIG3B, TSR1, TTC27, TTC38, TTC4, TTI1, TTI2, TTK, TTLL12, TUBA1A, TUBA1B, TUBA1C, TUBA4A, TUBB, TUBB3, TUBB4A, TUBB4B, TUBB6, TUBGCP2, TUBGCP3, TUFM, TUT1, TXLNA, TXN, TXNDC17, TXNDC9, TXNL1, TXNRD1, U2AF1, U2AF2, U2SURP, UAP1L1, UBA1, UBA2, UBAP2, UBAP2L, UBE2C, UBE2I, UBE2K, UBE2M, UBE2Z, UBE4B, UBL4A, UBQLN1, UBQLN2, UBR4, UBR5, UBXN1, UCHL3, UCHL5, UCK2, UFL1, UGDH, UHRF1, UMPS, UNC13D, UNC45A, UPF1, UPP1, UQCRC1, UQCRC2, URGCP, UROD, USO1, USP10, USP14, USP15, USP24, USP39, USP47, USP48, USP5, USP7, USP9X, UTP14A, UTP20, UTP6, VAPA, VAPB, VARS1, VASP, VCP, VDAC1, VDAC2, VIM, VIPAS39, VIRMA, VPS26A, VPS26B, VPS26C, VPS33B, VPS35, VPS35L, VPS4A, VPS50, VPS51, VTA1, VWA8, WAC, WAPL, WARS1, WDFY1, WDHD1, WDR1, WDR11, WDR12, WDR18, WDR26, WDR3, WDR36, WDR41, WDR5, WDR6, WDR70, WDR74, WDR75, WDR82, WNK1, WRAP53, WRNIP1, WTAP, XAB2, XPO1, XPO5, XPO7, XPOT, XRCC5, XRCC6, XRN2, YARS1, YARS2, YBX1, YBX3, YTHDC2, YTHDF1, YTHDF2, YTHDF3, YWHAB, YWHAE, YWHAG, YWHAQ, YWHAZ, ZC3H11A, ZC3H14, ZC3H15, ZC3H18, ZC3H4, ZC3HAV1, ZC3HAV1L, ZC3HC1, ZCCHC8, ZFC3H1, ZFR, ZGPAT, ZMPSTE24, ZNF207, ZNF326, ZNF598, ZNF638, ZNRD2, ZW10, ZYG11B, ZYX, ZZEF1
